Paper: PMC7602155
Gene lists read by software from the paper's tables and supplementary files (Rummagene). Names were converted to human gene symbols, whatever the organism studied; row order is not kept.

Column: cells-09-02293.nxml--Gene
Caption: all CCCs are inhibited by several structurally similar compounds, such as bumetanide and furosemide (**Table 1**)  Major characteristics of Cl−-coupled cation cotransporters [10,11,12,13]NKCC1NKCC2NCCKCC1KCC2KCC3KCC4CCC9CIP1
Genes (9): SLC12A1, SLC12A5, SLC12A8, SLC12A6, SLC12A2, SLC12A4, SLC12A9, SLC12A3, SLC12A7

Column: cells-09-02293.nxml--Protein
Genes (8): SLC12A7, SLC12A5, SLC12A3, SLC12A6, SLC12A8, SLC12A4, SLC12A2, SLC12A1
